Paper: PMC11833700
Source: Rummagene, which extracts columns of genes from supplementary tables. Genes are given as human symbols even where the study used another organism, and not in the table's order.

Column: pgaf047_supplementary_data.pdf-0-Target
Genes (8): PGR, PTGS2, GLI1, MKI67, SLC39A10, CDH1, FOXO1, SMO
